Paper: PMC13539448
Gene lists read by software from the paper's tables and supplementary files (Rummagene). Names were converted to human gene symbols, whatever the organism studied; row order is not kept.

Column: supplementary_materials_esag045.docx-2-
Genes (11): CXCR4, DAZL, DDX4, GAPDH, POU5F1, PRDM1, PRDM14, SOX2, SOX3, STRA8, TFAP2C
